Paper: PMC13548228
Source: Rummagene, which extracts columns of genes from supplementary tables. Genes are given as human symbols even where the study used another organism, and not in the table's order.

Column: jitc-14-9-s001.pdf-0-PLAC8
Genes (17): BCL2L1, EPHA2, ERGIC1, LAPTM4B, LASP1, MAP3K13, MGAT1, NECTIN2, NSUN2, P4HB, PDLIM1, PNPLA2, RGCC, SH3BGRL2, STK17A, VIM, YWHAZ
